Source: Rummagene, which extracts columns of genes from supplementary tables. Genes are given as human symbols even where the study used another organism, and not in the table's order.

Genes (11): CFAP57 ELOVL1 NRDC PAQR7 PLK3 RNF11 SFN SLC2A1 SLC9A1 SMAP2 WNT4
Column: v1.xml-TABLE_I-Gene

Paper: PMC3753799
